Paper: PMC10326052
Gene lists read by software from the paper's tables and supplementary files (Rummagene). Names were converted to human gene symbols, whatever the organism studied; row order is not kept.

Column: 41467_2023_39717_MOESM14_ESM.xlsx-Venn_for_Huh6_and_ABC-Myc_lines-elements
Caption: a first-generation pediatric cancer dependency map77. Huh6 bears TP53(Asn239Asp, Ala159Asp) and CTNNB1(Gly34Val) mutations (depmap.org). 14**11**  Supplementary Data 11
Genes (2238): AAMP, AARS1, AARS2, AASDHPPT, AATF, ABCB7, ABCE1, ABCF1, ABT1, ACAP3, ACD, ACER3, ACLY, ACSL4, ACTB, ACTG1, ACTL6A, ACTR10, ACTR1A, ACTR2, ACTR3, ACTR6, ACTR8, ADAT2, ADAT3, ADCY6, ADNP, ADSL, ADSS2, AFDN, AFG2A, AFG2B, AFG3L2, AGAP6, AGPAT1, AGPAT2, AHCTF1, AHCY, AHCYL1, AIFM1, AIRIM, AK2, AK6, AKIRIN2, AKT1, ALDH18A1, ALDOA, ALG1, ALG11, ALG13, ALG14, ALG2, ALG6, ALG8, ALPI, ALYREF, AMD1, ANAPC1, ANAPC10, ANAPC11, ANAPC15, ANAPC2, ANAPC4, ANAPC5, ANKLE2, ANKRD40, ANKRD49, ANKRD52, ANLN, AP1M1, AP2B1, AP2M1, AP2S1, APEX2, APH1B, AQP7, AQR, ARCN1, ARF1, ARF4, ARF6, ARFRP1, ARGLU1, ARHGEF7, ARIH1, ARL2, ARL4A, ARMC5, ARMC7, ARPC2, ARPC3, ARPC4, ARPC5, ARPP19, ARSK, ASCC3, ASH2L, ASNS, ATAD3A, ATIC, ATL2, ATM, ATP1A1, ATP2A2, ATP2B1, ATP5F1A, ATP5F1B, ATP5F1C, ATP5F1D, ATP5F1E, ATP5ME, ATP5MF, ATP5PD, ATP5PF, ATP5PO, ATP6AP1, ATP6AP2, ATP6V0B, ATP6V0C, ATP6V0D1, ATP6V0E1, ATP6V1A, ATP6V1B2, ATP6V1C1, ATP6V1D, ATP6V1E1, ATP6V1F, ATP6V1G1, ATP6V1H, ATPAF2, ATR, ATRIP, ATXN10, AURKA, AURKAIP1, AURKB, AXIN2, B3GALT6, B3GAT3, B4GALT7, BANF1, BANP, BAP1, BARD1, BBS10, BCAR1, BCAS2, BCCIP, BCL2L1, BDP1, BECN1, BET1, BIRC5, BLM, BMPR1A, BMS1, BOP1, BPTF, BRAP, BRCA1, BRD2, BRD4, BRF1, BRF2, BRIX1, BRPF1, BTF3, BUB1B, BUB3, BUD13, BUD23, BUD31, BYSL, CACNA2D4, CACTIN, CAD, CAND1, CAP1, CAPZB, CARM1, CARS1, CARS2, CCAR1, CCDC12, CCDC22, CCNA2, CCNB1, CCND1, CCNF, CCNH, CCNK, CCNT2, CCT2, CCT3, CCT4, CCT5, CCT6A, CCT7, CCT8, CD2BP2, CDAN1, CDC123, CDC16, CDC20, CDC23, CDC26, CDC27, CDC37, CDC40, CDC42, CDC45, CDC5L, CDC6, CDC7, CDC73, CDCA3, CDCA5, CDCA8, CDH26, CDIPT, CDK1, CDK13, CDK2, CDK5RAP3, CDK7, CDK9, CDS2, CDT1, CDX2, CEBPZ, CELF1, CENATAC, CENPA, CENPC, CENPE, CENPH, CENPK, CENPM, CENPN, CENPO, CENPP, CENPU, CENPW, CEP120, CEP192, CEP350, CEP43, CEP85, CEPT1, CERS2, CETN2, CFAP20, CFAP298, CFL1, CHAF1A, CHAF1B, CHCHD1, CHCHD3, CHCHD4, CHD4, CHD8, CHEK1, CHERP, CHMP2A, CHMP3, CHMP4B, CHMP5, CHMP6, CHMP7, CHORDC1, CHP1, CHTF8, CIAO1, CIAO2B, CIAO3, CIAPIN1, CINP, CISD3, CKAP5, CKS1B, CLASRP, CLCC1, CLNS1A, CLP1, CLSPN, CLTC, CMPK1, CMTR1, CNIH4, CNOT10, CNOT11, CNOT3, CNOT9, CNPY2, COA5, COA6, COA7, COG1, COG2, COG3, COG4, COG6, COG7, COG8, COMMD4, COMMD6, COMMD8, COPA, COPB1, COPB2, COPE, COPG1, COPS2, COPS3, COPS4, COPS5, COPS6, COPS8, COPZ1, COQ4, COQ6, COQ8B, COX11, COX15, COX17, COX18, COX20, COX6C, COX7B, COX7C, CPOX, CPSF1, CPSF2, CPSF3, CPSF4, CRAMP1, CRCP, CREBBP, CRK, CRKL, CRNKL1, CSE1L, CSNK1A1, CSNK2B, CSTF1, CSTF3, CTC1, CTCF, CTDNEP1, CTDP1, CTNNB1, CTNNBL1, CTPS1, CTR9, CTU1, CTU2, CUL1, CUL2, CUL3, CWC15, CWC22, CWC25, CWC27, CWF19L1, CXXC1, CYC1, CYCS, CYFIP1, DAD1, DAP3, DARS1, DARS2, DBF4, DBR1, DCAF1, DCAF13, DCAF7, DCLRE1B, DCP2, DCPS, DCTD, DCTN1, DCTN2, DCTN3, DCTN4, DCTN5, DCTN6, DDA1, DDB1, DDOST, DDX10, DDX11, DDX18, DDX20, DDX21, DDX23, DDX24, DDX27, DDX28, DDX39B, DDX3X, DDX41, DDX42, DDX46, DDX47, DDX49, DDX5, DDX52, DDX54, DDX55, DDX56, DDX59, DDX6, DENR, DERL2, DGCR8, DHDDS, DHFR, DHODH, DHPS, DHRS7B, DHRSX, DHX15, DHX16, DHX33, DHX35, DHX36, DHX37, DHX38, DHX8, DHX9, DICER1, DIDO1, DIMT1, DIS3, DKC1, DLG5, DLST, DMAP1, DNAAF10, DNAAF5, DNAJA3, DNAJC11, DNAJC13, DNAJC17, DNAJC2, DNAJC8, DNAJC9, DNLZ, DNM2, DNMT1, DOCK5, DOHH, DOLK, DONSON, DPAGT1, DPH2, DPH3, DPH5, DPH6, DPM1, DPY30, DROSHA, DSCC1, DTL, DTYMK, DUT, DYNC1H1, DYNC1I2, DYNLRB1, E2F3, EAF1, EARS2, EBNA1BP2, ECD, ECT2, EEF1A1, EEF1E1, EEF1G, EEF2, EEF2KMT, EEFSEC, EFTUD2, EGFR, EI24, EIF1, EIF1AD, EIF1AX, EIF2AK4, EIF2B1, EIF2B2, EIF2B3, EIF2B4, EIF2B5, EIF2S1, EIF2S2, EIF2S3, EIF3A, EIF3B, EIF3C, EIF3D, EIF3E, EIF3F, EIF3G, EIF3H, EIF3I, EIF3K, EIF3M, EIF4A1, EIF4A3, EIF4E, EIF4G1, EIF5, EIF5A, EIF5AL1, EIF5B, EIF6, EIPR1, ELAC2, ELAVL1, ELL, ELOB, ELOC, ELOF1, ELP1, ELP2, ELP3, ELP4, ELP5, ELP6, EMC1, EMC3, EMC4, EMC6, EMC7, EMC8, EMG1, ENY2, EPHA7, EPRS1, ERAL1, ERCC2, ERCC3, ERH, ERLIN2, ESCO2, ESF1, ESPL1, ESS2, ETF1, EWSR1, EXOC1, EXOC2, EXOC3, EXOC5, EXOC7, EXOC8, EXOSC1, EXOSC10, EXOSC2, EXOSC3, EXOSC4, EXOSC5, EXOSC6, EXOSC7, EXOSC8, EXOSC9, EXT1, EXT2, EXTL3, EZH2, F8A1, FABP5, FAF2, FAM133B, FAM168A, FAM32A, FAM50A, FANCB, FARS2, FARSA, FARSB, FASN, FAU, FBL, FBXO11, FBXO5, FBXW11, FBXW7, FCF1, FCHO2, FDFT1, FDPS, FDX2, FDXR, FEM1B, FEN1, FERMT2, FGF3, FIG4, FIP1L1, FITM2, FKBP1A, FKBPL, FLCN, FNTA, FNTB, FOSL1, FOXD4, FSAF1, FTSJ3, FURIN, FXN, GABRG2, GAK, GAMT, GANAB, GAPDH, GAPVD1, GARS1, GART, GATAD2A, GATB, GBF1, GCN1, GEMIN2, GEMIN4, GEMIN5, GEMIN6, GEMIN7, GEMIN8, GET1, GET3, GET4, GFER, GFM1, GFM2, GFPT1, GGPS1, GGT1, GGTLC2, GHSR, GID8, GINS1, GINS2, GINS3, GINS4, GJA3, GLCE, GLE1, GLMN, GLRX5, GMPPB, GMPS, GNAS, GNB1L, GNL2, GNL3, GNL3L, GNPNAT1, GNPTAB, GOLT1B, GOSR2, GOT2, GPKOW, GPN1, GPN2, GPN3, GPR34, GPR55, GPR61, GPR85, GPS1, GPS2, GPX4, GRB2, GRPEL1, GRWD1, GSPT1, GTF2A1, GTF2A2, GTF2B, GTF2E1, GTF2E2, GTF2F1, GTF2F2, GTF2H1, GTF2H2, GTF2H3, GTF2H4, GTF3A, GTF3C1, GTF3C2, GTF3C3, GTF3C4, GTF3C5, GTPBP4, GUK1, H2AC11, H2AC12, H2AC13, H2AC15, H2AC16, H2AC17, H2AC20, H2AC4, H2AC6, H2AC8, H2AX, H2AZ1, H2BC11, H2BC12, H2BC14, H2BC15, H2BC3, H2BC4, H2BC5, H2BC6, H2BC8, H2BC9, H3C1, H3C10, H3C13, H3C2, H3C3, H3C4, H3C6, H3C7, H3C8, H4C1, H4C11, H4C12, H4C2, H4C4, H4C8, HACD2, HAMP, HARS1, HAUS1, HAUS3, HAUS4, HAUS5, HAUS6, HAUS7, HAUS8, HBS1L, HCAR2, HCCS, HCFC1, HDAC3, HEATR1, HEATR3, HECTD1, HEMK2, HGS, HINFP, HJURP, HMGB1, HMGB3, HMGCR, HMGCS1, HMGN2, HNF1B, HNRNPC, HNRNPK, HNRNPL, HNRNPM, HNRNPU, HPCA, HS2ST1, HSBP1, HSCB, HSD17B10, HSD17B12, HSPA13, HSPA14, HSPA5, HSPA8, HSPA9, HSPD1, HSPE1, HTATSF1, HUS1, HUWE1, HYLS1, HYOU1, HYPK, IARS1, IARS2, IBA57, ICE1, IDI1, IFITM3, IGBP1, IGF1R, IK, IKZF3, IL6ST, ILF2, ILF3, ILK, IMP3, IMP4, IMPDH2, INCENP, ING1, INO80, INPP5A, INPP5K, INTS1, INTS10, INTS11, INTS13, INTS2, INTS3, INTS4, INTS5, INTS6, INTS7, INTS8, INTS9, IPO11, IPO13, IPO5, IPO7, IPO9, IREB2, IRS2, ISCA1, ISCA2, ISCU, ISG20L2, ISY1, ITGAV, ITGB1, ITGB3, ITGB5, ITPA, JTB, JUNB, KANSL1, KANSL2, KANSL3, KARS1, KAT5, KAT8, KCMF1, KCTD10, KDSR, KEAP1, KIF11, KIF18A, KIF18B, KIF20A, KIF23, KIN, KLF16, KLF4, KMT2A, KMT2D, KNTC1, KPNA2, KPNB1, KRABD5, KRI1, KRR1, KRT8, KRTAP4-11, KRTAP4-2, KRTAP4-4, KRTAP4-9, KRTAP5-3, KTI12, LAGE3, LAMTOR1, LAMTOR2, LAMTOR3, LAMTOR4, LARS1, LARS2, LAS1L, LCE5A, LDHA, LEMD2, LEMD3, LENG1, LEO1, LETM1, LIMS1, LIN52, LONP1, LRPPRC, LRR1, LSG1, LSM1, LSM10, LSM11, LSM12, LSM2, LSM3, LSM4, LSM5, LSM6, LSM7, LSM8, LST1, LTO1, LTV1, LUC7L3, LYRM4, MAD2L1, MAD2L2, MAGEA3, MAGOH, MAK16, MALSU1, MALT1, MAPK1, MAPK14, MAPRE1, MARS1, MARS2, MASTL, MAT2A, MAU2, MAX, MBD2, MBD3, MBTPS1, MCAT, MCL1, MCM10, MCM2, MCM3, MCM3AP, MCM4, MCM5, MCM6, MCM7, MCMBP, MCRS1, MDN1, MEAF6, MECR, MED10, MED11, MED14, MED17, MED18, MED20, MED21, MED22, MED25, MED26, MED27, MED28, MED29, MED30, MED31, MED4, MED6, MED8, MED9, MEPCE, MESD, METAP1, METAP2, METTL1, METTL14, METTL16, MFAP1, MFN1, MFN2, MFSD2A, MGAT1, MIB1, MIOS, MIPEP, MIS12, MIS18A, MIS18BP1, MLST8, MMS19, MMS22L, MNAT1, MOB4, MOCS3, MOGS, MORF4L2, MPHOSPH10, MPHOSPH6, MRE11, MRM2, MRPL10, MRPL11, MRPL12, MRPL14, MRPL15, MRPL16, MRPL17, MRPL18, MRPL19, MRPL2, MRPL20, MRPL21, MRPL23, MRPL24, MRPL27, MRPL28, MRPL30, MRPL32, MRPL33, MRPL34, MRPL35, MRPL36, MRPL37, MRPL38, MRPL39, MRPL4, MRPL40, MRPL41, MRPL43, MRPL44, MRPL45, MRPL46, MRPL47, MRPL48, MRPL49, MRPL52, MRPL53, MRPL54, MRPL55, MRPL57, MRPL9, MRPS10, MRPS11, MRPS12, MRPS14, MRPS16, MRPS17, MRPS18A, MRPS18B, MRPS18C, MRPS2, MRPS21, MRPS22, MRPS23, MRPS24, MRPS25, MRPS27, MRPS30, MRPS33, MRPS34, MRPS35, MRPS5, MRPS6, MRPS7, MRPS9, MRTO4, MSL1, MSMO1, MST1, MSTO1, MSX2, MTBP, MTCH2, MTG2, MTHFD1, MTHFD2, MTOR, MTPAP, MTREX, MTRF1L, MVD, MVK, MYBBP1A, MYBL2, MYC, MYL12A, MYL12B, MYO9B, MZT1, NAA10, NAA15, NAA20, NAA25, NAA35, NAA38, NAA50, NACA, NAE1, NAF1, NAPA, NAPG, NARS1, NARS2, NAT10, NBAS, NBN, NCAPD2, NCAPD3, NCAPG, NCAPG2, NCAPH, NCBP1, NCBP2, NCKAP1, NDC80, NDOR1, NDRG3, NDST3, NDUFA11, NDUFA2, NDUFA6, NDUFA8, NDUFAF1, NDUFAF3, NDUFB10, NDUFB3, NDUFB4, NDUFB7, NDUFB9, NDUFC1, NDUFC2, NDUFS2, NDUFS8, NEDD1, NEDD8, NELFA, NELFB, NELFCD, NFAT5, NFIB, NFIC, NFIL3, NFRKB, NFS1, NFYB, NFYC, NGDN, NHLRC2, NHP2, NIFK, NIP7, NIPBL, NKAP, NLE1, NMD3, NME6, NMT1, NOB1, NOC2L, NOC3L, NOC4L, NOL10, NOL11, NOL12, NOL6, NOL7, NOL8, NOL9, NOM1, NOMO1, NOP10, NOP14, NOP16, NOP2, NOP53, NOP56, NOP58, NOP9, NPC1, NPLOC4, NPM1, NR2C2AP, NRBP1, NRDE2, NRF1, NSA2, NSF, NSFL1C, NSL1, NSMCE1, NSMCE3, NSUN4, NUBP1, NUBP2, NUDC, NUDCD3, NUDT21, NUF2, NUFIP1, NUMA1, NUP107, NUP133, NUP153, NUP155, NUP160, NUP205, NUP214, NUP42, NUP43, NUP62, NUP85, NUP88, NUP93, NUS1, NUTF2, NVL, NXF1, NXT1, ODC1, OGDH, OGFOD2, OGT, OIP5, OPA1, ORC1, ORC2, ORC3, ORC4, ORC5, ORC6, ORM2, OSBP, OSBPL11, OSGEP, OST4, OSTC, OTOP1, OXA1L, OXSM, OXSR1, PA2G4, PABPC1, PABPN1, PAF1, PAFAH1B1, PAGR1, PAICS, PAK1IP1, PAK2, PAM16, PAPSS1, PARD3, PARD6B, PARN, PARS2, PATJ, PAXBP1, PAXIP1, PCBD1, PCBP2, PCF11, PCID2, PCNA, PCYT1A, PCYT2, PDAP1, PDCD11, PDCD2, PDCD2L, PDCD5, PDCD7, PDCL3, PDE12, PDHA1, PDIA3, PDLIM7, PDPK1, PDRG1, PDS5B, PDSS1, PELO, PELP1, PES1, PET100, PFAS, PFDN1, PFDN2, PFDN4, PFDN5, PFDN6, PFN1, PGAM1, PGD, PGGT1B, PGK1, PGM3, PGRMC2, PGS1, PHAX, PHB1, PHB2, PHF23, PHF5A, PI4KB, PIGF, PIGQ, PIGY, PIH1D1, PIK3CB, PIK3R4, PINX1, PISD, PKM, PKMYT1, PKN2, PLK1, PLK4, PLRG1, PMF1, PMPCA, PMPCB, PMVK, PNKP, PNN, PNO1, PNPT1, POLA1, POLA2, POLD1, POLD2, POLD3, POLE, POLE2, POLE3, POLE4, POLG, POLG2, POLR1A, POLR1B, POLR1C, POLR1D, POLR1E, POLR1F, POLR1G, POLR1H, POLR2A, POLR2B, POLR2C, POLR2D, POLR2E, POLR2F, POLR2G, POLR2H, POLR2I, POLR2J, POLR2K, POLR2L, POLR2M, POLR3A, POLR3B, POLR3C, POLR3D, POLR3E, POLR3F, POLR3H, POLR3K, POLRMT, POMP, POP1, POP4, POP5, POP7, POU2F1, PPA1, PPA2, PPAN, PPARGC1B, PPAT, PPCS, PPFIA1, PPIE, PPIL1, PPIL2, PPIL4, PPP1CB, PPP1R10, PPP1R11, PPP1R12A, PPP1R12C, PPP1R13L, PPP1R15B, PPP1R2, PPP1R7, PPP1R8, PPP2CA, PPP2R1A, PPP2R2A, PPP2R3C, PPP4C, PPP4R2, PPP6C, PPRC1, PPWD1, PQBP1, PRC1, PRDM10, PRDM15, PREB, PRELID1, PRELID3B, PRIM1, PRIM2, PRKCI, PRKRA, PRKRIP1, PRMT1, PRMT3, PRMT5, PRORP, PRPF19, PRPF3, PRPF31, PRPF38A, PRPF38B, PRPF4, PRPF40A, PRPF6, PRPF8, PSMA1, PSMA2, PSMA3, PSMA4, PSMA5, PSMA6, PSMA7, PSMB1, PSMB2, PSMB3, PSMB4, PSMB5, PSMB6, PSMB7, PSMC1, PSMC2, PSMC3, PSMC4, PSMC5, PSMC6, PSMD1, PSMD11, PSMD12, PSMD13, PSMD14, PSMD2, PSMD3, PSMD4, PSMD6, PSMD7, PSMD8, PSMG3, PSMG4, PSTK, PTAR1, PTBP1, PTCD1, PTCD3, PTDSS1, PTGES3, PTK2, PTMA, PTMS, PTP4A1, PTPA, PTPMT1, PTPN11, PTPN23, PUF60, PWP1, PWP2, PYGO1, PYROXD1, PYURF, QARS1, QRSL1, RAB10, RAB11A, RAB27B, RAB35, RAB3GAP1, RAB3GAP2, RAB6A, RABGGTA, RABGGTB, RABIF, RABL3, RAC1, RACGAP1, RACK1, RAD1, RAD17, RAD21, RAD50, RAD51, RAD51C, RAD51D, RAD54L2, RAD9A, RAE1, RALA, RAN, RANBP2, RANBP3, RANGAP1, RAPGEF1, RAPH1, RARS1, RARS2, RBBP4, RBBP5, RBBP6, RBM14, RBM17, RBM18, RBM19, RBM22, RBM25, RBM39, RBM48, RBM8A, RBMX, RBMX2, RBMXL1, RBX1, RCC1, RCC1L, RCL1, RECQL4, RECQL5, RER1, REXO2, RFC1, RFC2, RFC3, RFC4, RFC5, RFK, RFT1, RGP1, RHEB, RIC1, RICTOR, RINT1, RIOK1, RIOK2, RMP64, RNASEH2A, RNASEH2B, RNASEH2C, RNF113A, RNF138, RNF2, RNF8, RNGTT, RNMT, RNPC3, RNPS1, ROMO1, RPA1, RPA2, RPA3, RPAIN, RPAP1, RPAP2, RPE, RPF1, RPF2, RPIA, RPL10, RPL10A, RPL11, RPL12, RPL13, RPL13A, RPL14, RPL15, RPL17, RPL18, RPL18A, RPL19, RPL21, RPL22, RPL23, RPL23A, RPL24, RPL26, RPL27, RPL27A, RPL28, RPL3, RPL30, RPL31, RPL32, RPL34, RPL35, RPL35A, RPL36, RPL36A, RPL36AL, RPL37, RPL37A, RPL38, RPL39, RPL4, RPL5, RPL6, RPL7, RPL7A, RPL7L1, RPL8, RPL9, RPLP0, RPLP1, RPLP2, RPN1, RPN2, RPP14, RPP21, RPP25L, RPP30, RPP38, RPP40, RPS10, RPS11, RPS12, RPS13, RPS14, RPS15, RPS15A, RPS16, RPS17, RPS18, RPS19, RPS2, RPS20, RPS21, RPS23, RPS24, RPS25, RPS26, RPS27, RPS27A, RPS28, RPS29, RPS3, RPS4X, RPS5, RPS6, RPS7, RPS8, RPS9, RPSA, RPTOR, RPUSD4, RRAGC, RRAS2, RRM1, RRM2, RRN3, RRP1, RRP12, RRP15, RRP36, RRP7A, RRP8, RRP9, RRS1, RSL1D1, RSL24D1, RTCB, RTEL1, RTF1, RTF2, RTTN, RUVBL1, RUVBL2, SACM1L, SAE1, SALL4, SAMD1, SAMM50, SAP130, SAP18, SAP30BP, SARS1, SARS2, SART1, SART3, SASS6, SBDS, SBNO1, SCAP, SCD, SCD5, SCFD1, SCG5, SCLY, SCO1, SCYL1, SDAD1, SDE2, SDHA, SDHAF2, SDHB, SDHC, SDHD, SEC13, SEC22B, SEC61A1, SEC61B, SEC61G, SEC62, SEC63, SEH1L, SEL1L, SELENOI, SELENOO, SENP6, SEPHS1, SEPHS2, SEPSECS, SERBP1, SETD1A, SF1, SF3A1, SF3A2, SF3A3, SF3B1, SF3B2, SF3B3, SF3B4, SF3B5, SF3B6, SFPQ, SGMS1, SGO1, SHC1, SHOC2, SHQ1, SIN3A, SINHCAF, SKA1, SKA2, SKA3, SKIC2, SKIC8, SKP1, SKP2, SLBP, SLC12A7, SLC25A1, SLC25A19, SLC25A26, SLC25A28, SLC25A3, SLC2A1, SLC30A9, SLC35A2, SLC35A3, SLC35B1, SLC35B2, SLC39A10, SLC39A7, SLC39A9, SLC3A2, SLC7A11, SLC7A5, SLC7A6OS, SLC9B1, SLF2, SLMAP, SLTM, SLU7, SLX9, SMAD7, SMARCA4, SMARCAD1, SMARCB1, SMARCC1, SMARCD1, SMARCE1, SMC1A, SMC2, SMC3, SMC4, SMC5, SMC6, SMG1, SMG5, SMG6, SMN1, SMNDC1, SMR3B, SMS, SMU1, SNAP23, SNAPC1, SNAPC2, SNAPC3, SNAPC4, SNAPC5, SNAPIN, SNF8, SNIP1, SNRNP200, SNRNP25, SNRNP27, SNRNP35, SNRNP40, SNRNP48, SNRNP70, SNRPA1, SNRPB, SNRPC, SNRPD1, SNRPD2, SNRPD3, SNRPE, SNRPF, SNRPG, SNU13, SNUPN, SNW1, SOD1, SOD2, SOS1, SP1, SPAG7, SPC24, SPC25, SPCS2, SPCS3, SPDL1, SPINK13, SPIRE1, SPNS1, SPOUT1, SPRTN, SPTLC1, SPTLC2, SPTSSA, SRBD1, SRCAP, SRD5A3, SREBF2, SREK1, SRFBP1, SRP14, SRP19, SRP54, SRP68, SRP72, SRP9, SRPRA, SRPRB, SRRD, SRRM1, SRRT, SRSF1, SRSF11, SRSF2, SRSF3, SRSF7, SS18, SS18L2, SSB, SSBP1, SSR2, SSR3, SSRP1, SSU72, STAG2, STARD7, STEAP3, STIL, STK11, STN1, STOML2, STRAP, STRIP1, STT3A, STX4, STX5, STXBP3, SUGT1, SUMO2, SUPT16H, SUPT5H, SUPT6H, SUPV3L1, SURF4, SURF6, SYMPK, SYNCRIP, SYS1, SYVN1, TADA2A, TADA3, TAF10, TAF11, TAF12, TAF13, TAF1B, TAF1C, TAF1D, TAF2, TAF3, TAF5, TAF5L, TAF6, TAF6L, TAF7, TAF7L, TAF8, TAMM41, TANGO6, TARDBP, TARS1, TARS2, TBCA, TBCB, TBCC, TBCD, TBCE, TBL3, TBP, TCERG1, TCF7L2, TCP1, TECR, TEDC2, TEFM, TELO2, TEN1, TERF1, TEX10, TFAM, TFB1M, TFB2M, TFIP11, TFPT, TFRC, TGS1, THAP1, THAP11, THAP12, THG1L, THOC1, THOC2, THOC3, THOC5, THOC6, THOC7, TICRR, TIGD1, TIMELESS, TIMM10, TIMM13, TIMM17A, TIMM22, TIMM23, TIMM29, TIMM44, TIMM50, TIMM8A, TIMM9, TINF2, TIPIN, TIPRL, TKT, TLN1, TMA16, TMC1, TMED2, TMEM165, TMEM167A, TMEM208, TMEM258, TMX2, TNPO1, TNPO3, TOE1, TOMM20, TOMM22, TOMM40, TOMM70, TONSL, TOP1, TOP2A, TOP3A, TOPBP1, TP53RK, TPI1, TPR, TPRKB, TPT1, TPX2, TRA2B, TRAPPC1, TRAPPC11, TRAPPC3, TRAPPC4, TRAPPC5, TRAPPC8, TRIAP1, TRIM28, TRIM37, TRIOBP, TRMT10C, TRMT112, TRMT5, TRMT6, TRMT61A, TRMU, TRNT1, TRPM7, TRRAP, TRUB2, TSC22D1, TSEN15, TSEN34, TSEN54, TSFM, TSG101, TSLIG1, TSLIG3B, TSR1, TSR2, TTC1, TTC14, TTC27, TTC33, TTC4, TTF1, TTF2, TTI1, TTI2, TTK, TUBA1A, TUBA1B, TUBA1C, TUBAL3, TUBB, TUBE1, TUBG1, TUBGCP2, TUBGCP3, TUBGCP4, TUBGCP5, TUBGCP6, TUFM, TUT1, TWNK, TXN, TXNDC17, TXNL4A, TXNL4B, TXNRD1, TYMS, U2AF1, U2AF2, U2SURP, UBA1, UBA2, UBA3, UBA5, UBA52, UBA6, UBALD2, UBAP1, UBB, UBC, UBE2F, UBE2G2, UBE2I, UBE2J2, UBE2L3, UBE2M, UBE2N, UBE2S, UBE2Z, UBE3C, UBL5, UBR4, UBTF, UCHL5, UFD1, UFL1, UFM1, UGP2, UHRF1, UMPS, UNC50, UPF1, UPF2, UQCR10, UQCRB, UQCRC1, UQCRC2, UQCRFS1, URB1, URB2, URI1, URM1, USE1, USO1, USP10, USP16, USP36, USP37, USP39, USP5, USP7, USP8, USPL1, UTP11, UTP15, UTP18, UTP20, UTP23, UTP25, UTP4, UTP6, UXT, VAC14, VARS1, VARS2, VBP1, VCP, VDAC1, VEZF1, VHL, VIRMA, VMA12, VMA21, VMA22, VMP1, VPS11, VPS13D, VPS16, VPS18, VPS25, VPS28, VPS29, VPS33A, VPS35, VPS39, VPS41, VPS45, VPS51, VPS52, VRK1, WARS1, WARS2, WASHC3, WBP11, WDHD1, WDR1, WDR12, WDR18, WDR24, WDR25, WDR3, WDR33, WDR36, WDR4, WDR43, WDR46, WDR48, WDR5, WDR55, WDR7, WDR70, WDR73, WDR74, WDR75, WDR77, WDR82, WDR83, WEE1, WNK1, WRAP53, WTAP, XAB2, XPO1, XPO5, XPR1, XRCC1, XRCC2, XRCC3, XRCC5, XRCC6, XRN1, XRN2, XYLT2, YAE1, YAP1, YARS1, YARS2, YBX1, YEATS4, YJU2, YJU2B, YKT6, YME1L1, YPEL5, YRDC, YTHDF2, YY1, ZBTB11, ZBTB17, ZBTB35, ZBTB7A, ZC3H13, ZC3H18, ZCCHC7, ZCCHC9, ZCRB1, ZFP57, ZMAT2, ZMAT5, ZNF207, ZNF335, ZNF431, ZNF492, ZNF574, ZNF830, ZNHIT2, ZNHIT3, ZNHIT6, ZPR1, ZRANB2, ZRSR2, ZW10, ZWILCH, ZWINT

Column: 41467_2023_39717_MOESM9_ESM.xlsx-Sheet1-ACLY
Caption: conduct a genome-wide, pooled CRISPR-Cas9 screening to uncover new therapeutic targets of hepatoblastoma (Fig. **6**)  Supplementary Data 6
Genes (99): AHCY, AMD1, ATIC, ATP1A1, ATP2A2, ATP6V1A, AURKA, AURKB, BCL2L1, BIRC5, BRPF1, CCNB1, CCNK, CDC7, CDK1, CDK7, CDK9, CPSF3, CSNK2B, DCPS, DDX5, DHFR, DHODH, DHPS, DNMT1, DUT, EGFR, FEN1, GAPDH, GMPS, GRB2, HDAC3, ILK, KAT5, KAT8, KIF11, MAD2L1, MAPK1, MAT2A, METAP1, MRE11, MVD, NEDD8, OGDH, PDIA3, PGAM1, PGD, PGK1, PGM3, PLK1, POLR1A, POLR1B, POLR1C, POLR1D, PPP2CA, PRMT1, PRMT5, PSMA1, PSMA3, PSMA5, PSMA6, PSMB2, PSMB3, PSMB6, PSMB7, PSMC1, PSMC4, PSMC6, PSMD13, PSMD2, PSMD4, PSMD6, PTPN11, RAC1, RAD51, RRM1, RRM2, RUVBL1, RUVBL2, SDHA, SDHB, SF3B2, SF3B3, SF3B4, SF3B5, SF3B6, SMARCA4, SOD1, TAF1C, TOP2A, TUBA1B, TUBA1C, TUBB, USP8, VHL, VRK1, WDR5, XPO1, YAP1
